Gene lists read by software from the paper's tables and supplementary files (Rummagene). Names were converted to human gene symbols, whatever the organism studied; row order is not kept.

Genes (9): C1QA, C1R, C4BPA, CLU, COLEC10, LGALS3BP, PROS1, S100A9, VTN
Column: fmicb-13-934716.nxml--Unnamed_1
Caption: (n = 60), including CLU, LGALS3BP, PROS1, C4BPA, S100A9, VTN, C1QA, C1R, and COLEC10 (**Table 2**)  The basic information of differential expressed proteins across groupsCLULGALS3BPPROS1C4BPAS100A9VTNC1QAC1RCOLEC10

Paper: PMC9355536
